Paper: PMC11780882
Gene lists read by software from the paper's tables and supplementary files (Rummagene). Names were converted to human gene symbols, whatever the organism studied; row order is not kept.

Column: hmg-2024-ce-00449_r2_final_grillo_supplementary_tables_ddae163.xlsx-Table_S1-Unnamed_9; hmg-2024-ce-00449_r2_final_grillo_supplementary_tables_ddae163.xlsx-Table_S1-Unnamed_10
Genes (133): CNPY4, ZFP37, HCFC2, DGLUCY, RBSN, NMUR2, MSMO1, ACO2, RCBTB1, IPMK, NINJ1, TXNDC15, SF3B6, NUDT7, ATF7IP2, ZNF717, ZNF608, EPC1, DTNB, NAPEPLD, GDF11, TOR1A, AXIN2, OSTC, LEMD2, ZXDA, CDC40, CHD7, TFB1M, CDK14, YWHAG, ERGIC3, ZNF451, RNF169, ZNF484, SNX22, AKT1S1, CDCA7, RNF187, LIN37, TXNDC17, NMT2, PTBP1, GRID1, TAOK3, PPIG, USP31, YES1, CXXC1, SH3BGRL, CXCR4, SNCAIP, ZC3H6, TMEM181, DYNLT2B, ZXDB, LCP2, RPL32, TRA2B, ZFC3H1, GCLM, SYNGR4, LBR, C1GALT1, CNOT10, CCDC124, KLF4, DGKA, CAMKMT, HOXB7, FAAP20, SETMAR, DBT, SMCHD1, HAUS2, DOCK9, IFT27, ATP11B, TCP11L1, EHBP1, CDK5RAP2, ARID5B, MUS81, RIOK2, ZNF383, LRRC41, SHCBP1, CCDC174, CEP97, CWH43, XPO6, ZNF350, GMFG, NELFA, METTL4, NR3C1, TPGS1, RAB7A, ATXN7, SLC16A1, ATG4B, HLCS, PREX1, USP40, ARID1B, ELF1, ARL11, SELENOS, SMIM30, TINF2, SLC9A1, SEPTIN9, SMARCAL1, PRKCSH, DEDD, VPS35L, FTH1, COPB1, MRPL51, CCDC13, PLRG1, TOP1, NMS, APEH, LCMT2, AKAP1, HACD2, FRY, EMB, ANKRD12, KGD4, CNPY3, DNAJC5B

Column: hmg-2024-ce-00449_r2_final_grillo_supplementary_tables_ddae163.xlsx-Table_S2-Supplementary_Table_S2_Differential_gene_expression_analysis_in_LCLs
Genes (294): SOCS2, HEPH, DGKI, BMERB1, CFTR, SERPINB10, SERPINA1, HS3ST3B1, CSAG1, AGTR2, RAB34, SEL1L3, MAGEC2, VIL1, PASD1, CPA4, ZNF648, SOCS3, EYA4, HTR1B, GHR, REL, SCARB2, MDGA2, CD200R1, KCNK2, GABRQ, FLRT2, SPACA3, SLC25A21, RANBP17, MLF1, ALPG, DMKN, KLHL34, TRIB1, SLITRK5, CLDN18, ANKS4B, THEMIS, RND3, AFAP1L2, ANKRD37, PPP4R4, CXCR5, TMEM176A, SOHLH2, TMEM176B, KIAA1217, PAGE5, GBP4, CLIC2, OR51B5, MAGEA6, PGPEP1L, H2BC26, CNTLN, CR2, OCA2, GRM7, COL4A1, DDX60L, AVPR1A, NFKBIZ, NAV3, COLEC10, CCDC149, MYO15B, CRIP1, PSTPIP2, IFI6, TLR3, POMC, ADAM19, HLA-DQA1, FSIP2, HMGA2, SPINT2, FAT1, LRP6, TMEM132B, CCL22, IGFL2, SSX1, NLRP7, COL21A1, SESN3, COL4A2, EEF1A2, TFPI, LPL, ERICH3, H4C13, GPR15LG, FAM133A, NDN, MUC15, SLIT1, SULF2, S100A9, KCNK9, KLHL14, TNFSF4, CD36, ECE1, APP, FCRL4, KLRK1, P2RX1, ADAMTS20, SOX13, FAM171A1, RGPD8, AKR1C1, AHR, GREB1L, TGFBI, PAGE2, CCR7, LPAR6, ALDOB, DCAF8L2, FHAD1, MMP7, NETO1, CDH8, GALNT5, MALRD1, RNF187, ZNF879, HLX, MYADM, GLYATL2, CCL4, PHGDH, DHRS2, PM20D2, ASB2, ALPK2, DNAH9, L1TD1, RALGPS2, ICOS, SLC44A5, SEC16B, CXCL14, DCAF4L2, XCL2, GBP5, ANO3, GTSF1, SEMA5A, TENM1, HNMT, SCART1, KRT17, IFIT1, H2AC25, NQO1, VCAN, GALNT18, MTUS1, BCL7A, IL2RA, BCR, NAALADL2, HAPLN1, RIOK2, SULF1, PARP9, VPS37B, ABCA12, CLIC6, KLRD1, PRSS51, CTNND1, TOX3, FBN2, MAGEA12, MKRN3, HLA-DQA2, XCL1, ZNF208, TUBA3C, SEMA3E, SMARCA1, CDCA7, SHOX2, OLAH, SLITRK6, MMP16, DTX1, UBD, PKHD1, FSTL5, NPFFR2, LAMA1, GUCY1B1, HHLA2, HMCES, PAGE2B, MAGEB1, PRRX1, SERPINB2, CBLN2, TRPS1, SCARF1, MAGEA1, HGF, DUSP5, THSD7B, KCNH5, TUSC3, BCHE, SPIC, ALDH1L1, ASS1, TRIM31, SPEF2, H3C13, HBE1, IGFBP3, TRANK1, ETV1, ARHGAP32, HLA-C, ITGAL, MRC2, CCDC152, ADAMTS16, BNIP3, DUSP4, CMTM7, CDH18, PER3, CD38, GABRA5, CPEB1, MLPH, DTX3L, ROBO2, NOL4, KCTD14, ANKRD30A, CACNB2, SERPINA6, MAGEA3, IL12B, IFI27, AOC1, SCIN, TIMP1, BMP8B, DDX60, TXNIP, SLITRK1, IL1A, CCNA1, CSF2RB, POF1B, GULP1, CNTNAP4, TDO2, DDX53, CPA5, OSTC, PLXDC2, LOC102723407, HOOK3, SHROOM3, CAPN2, NAA11, PDE4B, RXFP1, FGF14, WDFY1, TRHDE, ANKRD18A, GBP2, CDON, GRIN2B, ERAP2, LMO3, PXDN, RPRM, HMOX1, CYP7B1, BBOX1, LRRTM4, ZFP57, DCAF8L1, HS6ST3, GDA, RPS6KA6
